Paper: PMC8567557
Source: Rummagene, which extracts columns of genes from supplementary tables. Genes are given as human symbols even where the study used another organism, and not in the table's order.

Column: 10020_2021_Article_399.nxml--GSE157282_1_μM
Caption: enrichment analysis were performed using clusterProfiler to explore the function and pathways of the **1**  Validated DEGs in doxorubicin-induced cardiotoxicityCASQ1FCGR2BPOSTNTCEAL5RYR2CCN2TNFRSF12AMYBPC2ANKRD23SCN3B
Genes (10): ANKRD23, CASQ1, CCN2, FCGR2B, MYBPC2, POSTN, RYR2, SCN3B, TCEAL5, TNFRSF12A
